Paper: PMC8348198
Source: Rummagene, which extracts columns of genes from supplementary tables. Genes are given as human symbols even where the study used another organism, and not in the table's order.

Column: main.nxml--Genes
Caption: CAD and NSCLC. The abnormal fold regulation of all the genes involved were listed (**Table 1**)  RT2 Profiler PCR Array analysis report showing gene with fold regulation between coronary artery disease (CAD) and non-small cell lung cancer (NSCLC) CD4+ T helper cells compared to controlAIMP1/EMAP2BMP2C5CCL1CCL11CCL13CCL15CCL16CCL17CCL2CCL20CCL22CCL23CCL24CCL26CCL3CCL4CCL5CCL7CCL8CCR1CCR2CCR3CCR4CCR5CCR6CCR8CD40LGCSF1CSF2CSF3CX3CL1CX3CR1CXCL1CXCL10CXCL11CXCL12CXCL13CXCL2CXCL3CXCL5CXCL6CXCL9CXCR1CXCR2FASLGIFNA2IFNGIL10RAIL10RBIL13IL15IL16IL17AIL17CIL17FIL1AIL1BIL1R1IL1RNIL21IL27IL3IL33IL5IL5RAIL7CXCL8IL9IL9RLTALTBMIFNAMPTOSMSPP1TNFTNFRSF11BTNFSF10TNFSF11TNFSF13TNFSF13BTNFSF4VEGFAACTBB2MGAPDHHPRT1RPLP0
Genes (88): IFNG, CXCL10, ACTB, IL33, CCL22, CXCL11, VEGFA, IL16, CCL3, IL1A, CXCL12, CXCL8, CCR1, CCL7, IL3, IL27, TNFSF4, CX3CR1, RPLP0, TNF, GAPDH, CXCL6, IL1RN, FASLG, TNFSF11, IFNA2, CXCL3, CCR2, CXCL5, CXCL9, IL5RA, CCL20, MIF, LTA, CXCR2, CCL11, CSF2, CSF3, CSF1, IL9R, IL21, TNFSF13B, HPRT1, CCL8, IL10RA, CCR5, IL5, CCR4, CXCL1, IL17A, IL9, NAMPT, IL10RB, CCL23, CCR6, OSM, CX3CL1, BMP2, CCL2, SPP1, IL7, IL1R1, CCL13, CCL17, B2M, CCL16, CCL1, CCR8, TNFSF10, IL1B, TNFSF13, TNFRSF11B, IL17C, CCL5, CD40LG, CXCR1, CCL26, CXCL13, IL15, CCR3, C5, CCL15, IL13, IL17F, LTB, CXCL2, CCL24, CCL4
